Gene lists read by software from the paper's tables and supplementary files (Rummagene). Names were converted to human gene symbols, whatever the organism studied; row order is not kept.

Genes (6): TUSC3, GAPDH, PROCR, HTRA4, CLDN3, TXNIP
Column: 12884_2025_Article_7257.nxml-Table_2-Gene

Genes (49): ALPK3, HTRA4, ATP2C2, PAQR7, STT3A, PIP, MTMR4, THBS1, ANKRD33, PSG8, INHBA, CFH, APLN, FLT1, FZD1, NEK11, CFAP263, CAV1, GDF15, LOXL2, CPXM2, PAPPA2, TREML2, FRZB, EBI3, BMP6, KL, FTH1, QPCT, CGA, CLDN3, LRRC55, TPTE, TXNIP, ARMS2, IDO1, ATP6V0A4, S1PR4, PROCR, NPFFR2, HLA-DRB1, ASTE1, TUSC3, HTRA1, TMSB4X, CFHR3, HK2, MORN3, PDE5A
Column: 12884_2025_7257_MOESM1_ESM.pdf-0-ID

Genes (50): IFIH1, CADM3, TPTE2, CTAG2, CCL28, SLC1A1, GNGT1, AKAP19, HLA-DRA, HILPDA, SIGLEC6, C7, ACTA2, SPTLC3, LEP, NID1, PARD6B, NR2F1, TGFB3, INSL4, SH3BP5, DEFA3, ADRB1, FRRS1, HSD11B1, HLA-DRB5, COL1A2, CCDC102B, LIMCH1, GREM2, BCL6, FOXF2, NCCRP1, PLIN2, GPC4, AGTR1, LHB, PIK3AP1, CYBB, HLA-DQB1, HLA-DPB1, RDH13, SHOX, TESK2, RASEF, STBD1, RIMKLA, ZCCHC2, GATM, ABCB1
Column: 12884_2025_7257_MOESM1_ESM.pdf-1-IGFBP7

Genes (36): MTMR8, SPESP1, PIP5KL1, TREM1, SFRP1, PTGER2, COL1A1, UNC5B, ZNF114, LTF, SERPINE2, SPAG4, AOC3, FSTL3, CCR7, HIGD1B, ATXN3L, ANKRD37, HLA-DQA1, TMEM45A, TNNI2, ZNF432, SLC7A1, CRHBP, TPCN2, FABP1, NPNT, FKBP10, SAMSN1, ANXA4, COX7B2, COL4A1, KCNMB4, ADCY3, TCF21, WNT6
Column: 12884_2025_7257_MOESM1_ESM.pdf-2-GPT2

Paper: PMC11817261
